Paper: PMC9268703
Source: Rummagene, which extracts columns of genes from supplementary tables. Genes are given as human symbols even where the study used another organism, and not in the table's order.

Column: nutrients-14-02689.nxml--Criterium
Caption: “number of clinical trials analysed which were not effective”. MCDA criteria are shown in **Table 2**  IBS common criteria. Seven criteria were employed to assess formulation efficacy; criteria match the symptoms of IBS. This table shows the measurement used for each criterion, the score, and the evaluation type (related to the MCDA method)C1C2C3C4C5C6C7
Genes (6): C2, C3, C4A, C5, C6, C7
